Gene lists read by software from the paper's tables and supplementary files (Rummagene). Names were converted to human gene symbols, whatever the organism studied; row order is not kept.

Genes (17): UGT1A1, CYP2C19, TPMT, GRK5, SLCO1B1, HLA-A, NAT2, HLA-B, RYR1, CYP2C9, CYP4F2, CACNA1S, DPYD, G6PD, ADRB1, CYP2D6, NUDT15
Column: CPT-117-1793-s001.docx-0-Gene

Genes (23): CYP2C9, CFTR, RYR1, NAGS, CACNA1S, MTHFR, CYP2D6, SLC28A3, G6PD, ADRB1, SCN1A, NAT2, SLC6A4, HLA-A, NUDT15, HLA-B, TPMT, CYP2C19, CYP2B6, GRK5, HLA-DRB1, DPYD, SLCO1B1
Column: CPT-117-1793-s001.docx-0-Gene_1

Genes (19): BCHE, CACNA1S, CYP2B6, RYR1, ADRB1, HLA-B, HPRT1, G6PD, UGT1A1, SLC28A3, IFNL3, SLCO1B1, SLC6A4, CYP2C19, CYP2D6, CYP2C9, IFNL4, GRK5, POLG
Column: CPT-117-1793-s001.docx-0-Gene_2

Genes (12): IFNL4, CYP2D6, CYP4F2, SLCO1B1, IFNL3, HLA-B, UGT1A1, CYP2C19, CYP2C9, NAT2, G6PD, SCN1A
Column: CPT-117-1793-s001.docx-1-Gene

Genes (12): CYP2C19, UGT1A1, ABCG2, CYP2D6, BCHE, CYP3A5, G6PD, NAT2, CACNA1S, CYP2C9, RYR1, SLCO1B1
Column: CPT-117-1793-s001.docx-1-Gene_1

Genes (15): NAGS, ABL2, CYP4F2, CYP2C19, ASS1, POLG, NUDT15, CYP2C9, ASL, GBA1, TPMT, OTC, CPS1, CYP2D6, VKORC1
Column: CPT-117-1793-s001.docx-1-Gene_2

Paper: PMC12087696
